Paper: PMC12229644
Gene lists read by software from the paper's tables and supplementary files (Rummagene). Names were converted to human gene symbols, whatever the organism studied; row order is not kept.

Column: 41420_2025_2597_MOESM13_ESM.docx-0-TF
Genes (11): ZEB1, AR, PIAS1, HIF1A, PIAS3, GATA3, PIAS2, STAT3, GATA1, PIAS4, STAT1
